Paper: PMC5392904
Source: Rummagene, which extracts columns of genes from supplementary tables. Genes are given as human symbols even where the study used another organism, and not in the table's order.

Column: 13287_2017_517_MOESM1_ESM.docx-0-Primer_sets
Caption: from the cells using the RNeasy mini kit (Qiagen, Germany). cDNA was synthesized from **1**  is Table S1. presenting a list of primer sets and Table S2. presenting antibody information. (DOCX 31 kb)
Genes (15): PAX6, ALB, MSX1, POU5F1, GATA4, GAPDH, NCAM1, AFP, FOXA2, CXCR4, NANOG, SOX17, BAX, HNF4A, IGF2
